Paper: PMC5398402
Gene lists read by software from the paper's tables and supplementary files (Rummagene). Names were converted to human gene symbols, whatever the organism studied; row order is not kept.

Column: crt-2016-106.nxml--Gene_accession_No
Caption: MUL1, TGFBR2, TXNIP, STXBP1, ELK3, COX7A2, NRAS, DPYSL2, and CRMP1 among the DEG set (**Table 2**)  Enriched gene ontology categories in the genes expressed differently after HOXA11 suppression in LN18 cells2.0174599CRIM1MUL1TGFBR22.0909811STXBP1ELK3COX7A2NRASDPYSL22.0238958
Genes (8): NRAS, DPYSL2, STXBP1, TGFBR2, ELK3, COX7A2, MUL1, CRIM1
